Source: Rummagene, which extracts columns of genes from supplementary tables. Genes are given as human symbols even where the study used another organism, and not in the table's order.

Genes (36): ARHGAP26, B4GALT5, BCL11A, CAMTA1, CHST11, COL23A1, CUX1, EBF1, ETV6, HDAC4, HIVEP3, JARID2, KSR1, MAD1L1, MED13L, MGLL, NCOR2, NFIX, PARD3, PBX1, PIK3AP1, PRDM16, PREX1, PRKCA, PTPRN2, RPTOR, SEPTIN9, SH3PXD2A, SLC12A9, SNED1, SYN3, UBAC2, VARS1, ZDHHC14, ZEB2, ZMIZ1
Column: 13148_2025_1971_MOESM2_ESM.xlsx-S8-Table_S8_DVPs_cancer_related_genes

Genes (5): KHDC3L, NLRP2, NLRP4, NLRP5, PADI6
Column: 13148_2025_1971_MOESM2_ESM.xlsx-S10-Unnamed_1

Genes (100): AGO2, ARID1A, ATG5, ATM, BCAS2, BNC1, BRWD1, BTG4, CDC20, CDX2, CNOT6L, CTCF, CXXC1, DCAF13, DDB1, DGCR8, DICER1, DMAP1, DNMT1, DNMT3A, DNMT3L, DPPA3, DTL, EED, EHMT2, ESR2, EXOSC10, EZH2, FIGLA, FMN2, GAS6, GCLM, GJA4, H2AC1, H2AC4, H2BC1, H3-3B, H3C7, H4C6, HIRA, HSF1, HSP90B1, IGF2BP2, KDM1A, KDM1B, KDM4A, KHDC3L, KMT2D, KPNA6, MAPK1, MAPK3, MED12, MGAT1, MLH3, NLRP2, NLRP4, NLRP5, NLRP7, NLRP9, NOBOX, NPM2, OOEP, PADI6, PATL2, PDK1, PIK3R1, PLAG1, PMS2, POU5F1, PUM1, RAD9A, RING1, RLIM, RNF2, SEBOX, SETD2, SETDB1, SLBP, SMARCA4, SOX2, TCL1A, TET3, TLE6, TP73, TRIM24, TRIM28, TRIP13, TUBB8, TUT4, TUT7, UBA7, UBE2A, UCHL1, UHRF1, YAP1, YTHDF2, ZAR1, ZBED3, ZFP36L2, ZFP57
Column: 13148_2025_1971_MOESM2_ESM.xlsx-S11-Table_S11_Maternal-effect_genes_list

Genes (11): BRWD1, DCAF13, ESR2, KMT2D, SETDB1, TET3, TP73, TUT7, UBA7, UCHL1, UHRF1
Column: 13148_2025_1971_MOESM2_ESM.xlsx-S12-Unnamed_2

Paper: PMC12495795
